Paper: PMC10753374
Source: Rummagene, which extracts columns of genes from supplementary tables. Genes are given as human symbols even where the study used another organism, and not in the table's order.

Column: 23375GABBR1_-_SUPPLE_DATA-2.xls-LIVER_COEX_GEPIA-Gene_Symbol
Genes (107): ZNF532 HOXB3 DLG3 SSC5D PNMA2 EVA1B OSBPL7 SYDE1 CACNB3 SMIM3 CLIP3 TLCD5 MSRB3 SLC22A17 JAG1 JAM3 ISYNA1 CDC42EP3 ADAMTS2 TMOD2 COL12A1 RBMS2 GNB4 MMP14 STXBP1 ARMCX2 UBE2Q2 SLC9A5 CYTH3 CNRIP1 CTBP2 FBXL2 MRAS ZNF738 HSPG2 PCDHB15 ARHGEF17 MEIS3 PDZD4 WNT2B GLIS2 CALHM2 NAP1L1 SFXN3 NPDC1 TMEM204 LDOC1 DTX3 IGF2BP2 HOXB2 NFATC4 NCK2 RAP1GAP2 JAG2 ARMCX1 NLRP1 VIM SPACA6 PHC1 PDGFRB HDAC7 SRRM3 STING1 AEBP1 CLSTN1 HEPH PCSK5 MINDY4 PIWIL4 CHD3 EPB41L2 HSPB2 ARHGEF25 DSE CCDC74A MTMR2 ITPR3 ZNF677 LPCAT4 FBXL7 GUCY1B1 AKT3 PLAGL1 TSHZ3 ADGRA2 CERCAM TRPC1 MAP2 RRAS APBB1 PTK7 AIF1L COL4A4 MXRA8 PAM MAP3K12 KIRREL1 MFAP2 EFEMP2 LZTS2 DPYSL3 MYOF OBSCN PTGIR HOXB4 PDGFRA GAS1

Column: 23375GABBR1_-_SUPPLE_DATA-5.xls-GABBR1_RNA-RNA-pairGeneID
Genes (67): XRCC5 EEF1A1 SCD GLT8D1 RPS28 SMARCA4 TMEM53 RALBP1 RRBP1 MYG1 URM1 STAT1 ANXA7 TXNDC15 TUBB YWHAE SEPTIN4 PCF11 ARPP19 AKT2 UBD ECH1 COMMD1 NAMPT EIF4A1 PTMA HDGFL3 ZFAND5 RPL19 CYC1 ACTG1 HMGA1 LARP1 MDC1 MARCKSL1 NAXD COQ9 HNRNPR MAT2B U2SURP SGSH GSK3B SRSF2 BCL2L12 NCOR2 LTBP4 SPDL1 SLC25A1 JAG2 TCF19 ACAP3 GTF2F2 VPS4A RPS3A TXLNA APP CAPN7 RHOG FUOM RBPMS2 UBE2S TM9SF2 FAM193B HEXIM1 HPCA NNAT AP1M2

Column: 23375GABBR1_-_SUPPLE_DATA-5.xls-GABBR1_RNA-RNA-pairGeneName
Genes (66): TM9SF2 MARCKSL1 CYC1 ACAP3 NAXD COQ9 EEF1A1 PTMA NAMPT URM1 HMGA1 CAPN7 APP MYG1 YWHAE VPS4A ECH1 SRSF2 GTF2F2 RALBP1 SLC25A1 GSK3B TCF19 PCF11 TXLNA RBPMS2 EIF4A1 HEXIM1 RRBP1 FUOM GLT8D1 NCOR2 MAT2B ACTG1 BCL2L12 LTBP4 ARPP19 RPL19 TXNDC15 UBE2S NNAT ANXA7 SGSH RPS3A HDGFL3 TMEM53 LARP1 TUBB SMARCA4 FAM193B SPDL1 U2SURP AKT2 UBD AP1M2 XRCC5 HNRNPR RHOG STAT1 SCD HPCA COMMD1 MDC1 ZFAND5 RPS28 JAG2

Column: 23375GABBR1_-_SUPPLE_DATA-3.xls-ENCORI_hg19_ceRNA_GABBR1-ceRNAid
Genes (479): CENPP RASGRF2 EFNA3 SERPINE1 RHOG HROB PTPA CD74 AMIGO1 URM1 CLCN7 CLPTM1 ARHGAP27 ADCY9 PLXNA1 CASC3 WIPF2 ZNRF1 ANGEL1 RHOBTB2 MTMR3 BLOC1S3 ISCU PDGFB HRK SYNE2 ABCA2 SALL2 RAVER1 NDST1 ARHGAP1 PLEKHM1 EVC IL1RN MYO18A SYDE1 SIRPA CENPO SLC6A6 CD276 TBC1D16 POU2F2 CSF1 CYB5B ZNF853 ERCC1 PPP6R1 GPR137 ZDHHC7 GABARAPL1 TSC22D1 EHMT2 CHCHD5 SYT12 SZRD1 NOMO3 LSM2 TMEM63A PFKFB3 FITM2 ENTPD4 UPK3B SUFU GPR108 KAZN SF3B3 DHCR7 WNT2B NALF2 TMEM9 CLCN6 DDR1 SLC7A1 PRSS16 SEMA7A BCL9L PCYT1A ATG13 NFATC2 DDX11 WIZ MAP1A BCAP31 PKD1 CLTB TLE3 CAMTA2 NF2 ILRUN ABHD2 CEP85 SREBF2 TXLNA PDK2 CAVIN1 IMPDH1 PHB2 PXDC1 OSBPL7 ELF3 POLR1A VASP WASF2 HIP1 MAP3K9 JADE2 FAM78A SETD5 UBE2Z AGFG2 IQSEC2 SNX17 LMAN2 CLN6 FOSL1 CHD5 NXF1 DENND1A PGAP6 GCN1 VAV2 PYCR3 KREMEN1 ABLIM3 IL2RB ZNF496 THSD4 CYB561 MAPK3 STX5 STK40 MED29 SCAMP2 IFITM10 SLC25A42 NSFL1C NLRX1 TOB2 GAA FLYWCH1 IGF2BP1 NPLOC4 NFASC KIAA1549 PTPN3 ZNF500 RNF216 SLC29A2 TMEM164 MESD QSOX1 FAM3A BAZ2A CDIP1 AP2A2 PPP1R9B PTMS SH3BP2 ZBTB4 MNT ARHGEF4 MRPL10 PMM2 NFIC SNAP47 GTPBP1 MANBAL PANX2 NEURL1B RIMS4 NAB2 NLGN2 BMP8B KRT80 RNF157 CTDSP1 SNAPC4 C19orf47 KLHL21 BLCAP FBXO27 SYVN1 CARHSP1 UBTF H6PD ENG ALDH3B1 TLN2 GPRC5A PXN TBC1D10B PAQR4 CRTC3 UBALD2 PLCD3 ING4 KCTD2 DBNL CASTOR1 MYH14 RAD23A NABP2 GALNT2 SCN1B TRIOBP PDGFRB ENTREP3 AAK1 POLD3 TNS1 OTUB1 PRR12 BSN SCAMP5 EEIG1 CLUH ICOSLG USP22 NCS1 URGCP CBFA2T3 CNTNAP1 ZDHHC18 ITGB4 KMT2D CC2D1A PHC2 RPLP0 CBX6 PVR MTHFR CDPF1 TIMM13 ESRP2 FOXP4 TEF EPB41L1 PDPR OSM CHKA MRRF SOX13 VAMP2 SSR2 MED22 KDM2A MAPKAPK2 GRB7 PER1 THADA HMGA1 USB1 FBXO31 KMT2A EIF4EBP2 FAM219A CHTOP VAMP1 SCD LZTS2 USP36 HNF4A CNOT12 MAZ MLXIPL SMG5 LENG8 RNASEH2C RAP1GAP2 SLC6A9 ZMIZ2 RIMS3 LRRC45 LLGL2 SPRYD3 SF3A2 PML TSPAN9 KLHDC3 BTG2 STIP1 IKBKB MAP4 FAM193B PKDCC VASH1 LIMD2 KIRREL1 LASP1 PYGO2 ARAF ATG9A ASL CCDC88C TMEM214 SRCAP MXD4 MON1B KPNA6 SIK2 PALM HDGF PRKD2 MARK2 PIN1 ENO2 CSTPP1 WFS1 UBD PACS1 RHPN1 PPP2R1A PPP2R5D FDXR KIAA0513 MTSS2 TTYH3 LY6E GDF11 PXMP4 ST3GAL2 MEPCE FMNL3 NCAPD2 GIGYF1 NHSL3 KAT7 LYSMD4 CC2D1B YPEL3 STRN4 ATP2A1 FANCA DIAPH1 FLNA PHAF1 HDLBP RRP7A ABLIM1 MOB3A ARF3 HIF3A PDE4A LDLRAP1 POU4F1 SDC1 PPP1R16B ASB1 MRPL49 CYB561D1 TRAM2 IL15RA LIMK1 SLC43A2 MTCL2 DCTN5 EXD2 INO80 SSU72 SLC27A1 DYNLL2 ZDHHC9 FOXRED2 RAB35 GDI1 ABL1 TBC1D13 NECTIN1 MINK1 ORAI1 IL1R1 TMEM132A ANKRD52 NXN ZHX3 CELF1 SRCIN1 SLC11A1 TMBIM1 IGFBP4 RHOF MAFG EHD1 DAPK3 MICALL1 TMEM109 WDR5 OSBP MBOAT7 PELP1 ZBTB7B PRMT2IP CDC37 SLC7A5 ELL CA12 MNMIP1 MYRF NAT9 LPIN3 KIF1C IVD NMT1 WDTC1 LETM1 GAB2 RAB15 TOMM40 FADS1 AMOTL2 PPARD HIPK2 ABHD14B MFN2 RAPGEFL1 VAT1 CYB561A3 ASIC1 SPTAN1 DCAF7 GNAO1 MMP15 ANKRD34A SNX11 SPTBN2 SYMPK UBFD1 ATN1 DGKQ MTMR14 SNX27 CYP8B1 EIF4B POLDIP3 BCL3 DEDD2 TRIM66 TCF7L1 SAMD10 TGM2 PSD4 EFHD2 EZH1 LUZP1 FHIP2B SEMA4G STX1A RELT THRA ARHGAP35 HCFC1 CACNG4 FGFR1 MRPL37 PHF12 AKAP13 ZFAND2B EGR3 PPP1R13B POMT2 FTO TRIM11 SQSTM1 TMEM184B RNF24 AMZ1 SYNGAP1 PSMD3 HYOU1 SLC9A1 PABPN1 TSPAN14 SEC16A PEX26 SRRM2 RAB5B NACC1 GCHFR COL1A1

Column: 23375GABBR1_-_SUPPLE_DATA-3.xls-ENCORI_hg19_ceRNA_GABBR1-ceRNAname
Genes (481): NECTIN1 ISCU DDR1 TTYH3 URGCP TRIOBP SRRM2 PTPN3 IQSEC2 ATG9A CCDC88C SLC29A2 SETD5 MON1B TBC1D13 SRCAP TMEM132A ZDHHC7 KCTD2 PTPA CEP85 RAB35 SRCIN1 PALM LUZP1 CSTPP1 MAFG AMZ1 LENG8 NAT9 MNMIP1 PKD1 FBXO31 UBD RAVER1 PDGFB ADCY9 PRRC2B PRR12 TIMM13 TRIM11 MTSS2 HRK PTMS SYDE1 GRB7 POLD3 MNT ING4 CYB5B WDTC1 ATP2A1 EGR3 CLN6 SALL2 WIPF2 CBFA2T3 PPP1R9B DAPK3 MAPKAPK2 NLRX1 EVC GDF11 SLC25A42 NMT1 LMAN2 NLGN2 FANCA PPP1R13B CELF1 FAM219A LIMD2 ST3GAL2 MTHFR CD276 IL1RN EXD2 SEMA7A TRAM2 MLXIPL NOMO3 SPTBN2 PLEKHM1 GPR137 SYNE2 FAM193B VAMP1 SDC1 CNTNAP1 PSD4 TMBIM1 VASH1 KMT2D GTPBP1 DBNL RAB5B ABL1 USP22 ENG RNASEH2C PDE4A MYRF RHOBTB2 CRTC3 IMPDH1 RHOF MRPL10 TMEM164 YPEL3 SREBF2 CDC37 TXLNA DEDD2 LETM1 TMEM63A SOX13 ZHX3 NCAPD2 IVD PABPN1 OSBPL7 FLYWCH1 HMGA1 RIMS3 SNAPC4 LDLRAP1 ATN1 ZFAND2B UBTF OSBP MESD ATG13 FDXR GABARAPL1 TOB2 FOSL1 NABP2 RAP1GAP2 NFATC2 POU4F1 BTG2 PDPR MMP15 SAMD10 TGM2 RAPGEFL1 NAB2 SF3A2 KAZN SLC7A5 SPTAN1 LYSMD4 ZNF496 ABHD14B IGFBP4 ABLIM3 PER1 MAP4 PMM2 BUB1B-PAK6 CHKA SNX17 IFITM10 USB1 PXDC1 ANKRD52 HDLBP TMEM184B MRRF CDPF1 SCD HCFC1 PKDCC AAK1 GNAO1 RHOG SIK2 CC2D1B DENND1A SPRYD3 SLC43A2 ELL IKBKB TMEM214 FOXP4 EEIG1 MOB3A FGFR1 POU2F2 BMP8B CYB561 RAD23A FBXO27 MANBAL MYO18A C19orf47 MAP1A SH3BP2 PANX2 ZNF500 BLOC1S3 PHF12 ASB1 EFNA3 TBC1D10B PCYT1A TRIM66 BSN QSOX1 NFIC KMT2A MRPL49 OSM RHPN1 VAMP2 TSC22D1 SF3B3 HDGF PELP1 SLC7A1 DDX11 SMG5 PLXNA1 HNF4A CHTOP EHMT2 SYMPK FAM3A MAP3K9 SCN1B STK40 RNF216 RELT SYT12 WNT2B ENO2 LLGL2 CASC3 CLCN7 STRN4 FITM2 RPLP0 FMNL3 FTO TOMM40 PGAP6 CARHSP1 PSMD3 INO80 ZBTB7B HIPK2 HIP1 GAA ITGB4 ABHD2 TBC1D16 NFASC SYVN1 USP36 MED22 SLC9A1 HIF3A MINK1 CLTB CASTOR1 TMEM9 OTUB1 AMOTL2 UPK3B CAVIN1 NALF2 SZRD1 EFHD2 ARF3 KLHL21 NF2 HROB VASP SLC11A1 PHB2 PPP2R5D LRRC45 WDR5 FLNA CBX6 CNOT12 MBOAT7 FADS1 ZDHHC9 NXN AKAP13 PXMP4 ZBTB4 WIZ ABCA2 SNX11 RRP7A KLHDC3 THRA KPNA6 BLCAP ZMIZ2 WFS1 PAQR4 ELF3 H6PD PXN PACS1 GAB2 SYNGAP1 RNF24 VAV2 PHAF1 MFN2 BAZ2A ZNRF1 PRMT2IP RASGRF2 IL15RA KREMEN1 GCN1 PYGO2 PRKD2 PEX26 CHD5 KRT80 GPR108 CYB561D1 GALNT2 ARAF PPP1R16B GPRC5A ASL UBALD2 SERPINE1 SEMA4G POLR1A MTMR14 CA12 LSM2 NEURL1B PHC2 THSD4 CYB561A3 MTCL2 CLUH EPB41L1 ARHGAP27 PPP6R1 CTDSP1 ANGEL1 CLCN6 ENTREP3 ARHGAP1 WASF2 PLCD3 PPP2R1A BCAP31 NHSL3 ENTPD4 ZNF853 DGKQ JADE2 RAB15 STX5 PYCR3 HYOU1 ALDH3B1 UBE2Z IGF2BP1 KAT7 NDST1 NCS1 TCF7L1 CHCHD5 PIN1 LASP1 STX1A PRSS16 RIMS4 THADA POLDIP3 STIP1 DYNLL2 SLC6A9 FAM78A NXF1 ASIC1 ESRP2 MAZ LIMK1 KDM2A EHD1 KIRREL1 AP2A2 COL1A1 SSR2 NSFL1C TNS1 GIGYF1 PPARD URM1 BCL3 PFKFB3 SEC16A PDGFRB SIRPA MYH14 PML DCAF7 MED29 GDI1 FHIP2B CAMTA2 MAPK3 TLN2 EZH1 SSU72 DCTN5 KIF1C CENPO MICALL1 VAT1 TMEM109 NPLOC4 CSF1 RNF157 TSPAN9 ORAI1 ANKRD34A SUFU SNAP47 NACC1 FOXRED2 LPIN3 BCL9L SCAMP2 MTMR3 CENPP CDIP1 POMT2 PDK2 CYP8B1 ARHGAP35 MRPL37 ABLIM1 SCAMP5 ICOSLG LZTS2 ILRUN CACNG4 CLPTM1 LY6E ERCC1 CC2D1A TLE3 AGFG2 TSPAN14 AMIGO1 EIF4EBP2 DIAPH1 MXD4 DHCR7 UBFD1 SQSTM1 CD74 EIF4B IL2RB KIAA1549 IL1R1 TEF SNX27 SLC6A6 GCHFR MARK2 MEPCE SLC27A1 KIAA0513 PVR ZDHHC18 ARHGEF4
